Paper: PMC6708377
Gene lists read by software from the paper's tables and supplementary files (Rummagene). Names were converted to human gene symbols, whatever the organism studied; row order is not kept.

Column: peerj-07-7404-s002.xlsx-Table_S1-Table_S1_The_RT-PCR_primers_used_for_validation_in_our_study
Caption: changes and were analyzed by the 2−ΔΔCT method with GAPDH as the internal reference (**Table S1**)  The RT-PCR primers used for validation  Click here for additional data file
Genes (5): DDR1, ERBB4, GAPDH, GFI1B, RSAD2

Column: peerj-07-7404-s006.xlsx-Table_S5-Table_S4_Up_and_down-regulated_differential_genes_by_log2_fold_change_in_RBL-2H3_cells_pretreated_with_or_without_BCG-PSN
Caption: (ERBB4), were downregulated, while a radical S-adenosyl methionine domain containing 2 (RSAD2) was upregulated (**Table S5**)  Up and down-regulated differential genes by log2 fold change in RBL-2H3 cells pretreated with or without BCG-PSN  Click here for additional data file
Genes (5): DDR1, ERBB4, GFI1B, MMP12, RSAD2
